Paper: PMC8847715
Source: Rummagene, which extracts columns of genes from supplementary tables. Genes are given as human symbols even where the study used another organism, and not in the table's order.

Column: fmolb-09-805570.nxml--Symbols
Caption: (IRFG, IRF1, STAT1, IFIH1, IFIT3, GBP1, GBP5, IFIT2, CXCL9, and CXCL11) were presented in **Table 1**  The information of 10 key genesIFNGIRF1IFIH1GBP1GBP5CXCL9CXCL11STAT1IFIT3IFIT2
Genes (10): CXCL11, IFIT3, GBP1, IFNG, IFIT2, CXCL9, IFIH1, STAT1, GBP5, IRF1

Column: Table2.xlsx-hub_genes_in_magenta_modules-dimnames_data_frame_datExpr_2_hub
Caption: Click here for additional data file
Genes (122): TANK, POLR2I, NDUFA2, SLIRP, COX7C, STK10, NEDD9, NDUFA3, RPL26, RPS27A, TBK1, SELENOM, RPS20, BZW2, RPL12, MGST2, RPL30, MPC2, SLC25A37, KLHL21, FNIP1, SLC25A6, NDUFS3, PACSIN2, NSMCE1, RESF1, EEF2, CFLAR, IFT27, HINT1, RASSF3, JMJD1C, COX4I1, CPD, RBM23, UIMC1, RPL19, RPS14, NSMAF, ADORA2A, UQCRQ, ERBIN, RPS18, RPS6, RPL4, PRICKLE4, CHMP2A, MRPS24, SERPINA1, BLCAP, TLR6, C12orf57, SELENOW, DUS1L, RPS13, TAPBP, NDUFB2, MRPL53, DDIT3, GSTP1, CEACAM3, CMC2, COMMD7, EIF3K, CHRNA10, FMC1, EIF3L, HSD17B8, NDUFB7, PRDM8, NDUFA7, MRPL23, ATP6V1B2, TUT7, PLXNC1, EIF3G, LYN, HYCC2, DHRS3, NFU1, TAGAP, IL6R, ZNF438, POLD2, SSR4, STAT5B, RPL35A, TMEM9B, HIVEP1, AKR7A2, DOCK5, TMEM59, BABAM1, METRN, RPLP0, RPL13A, SLC15A4, DTNBP1, MAK, LRG1, PIAS1, CWC25, STX3, E2F3, NDUFA11, NIBAN1, BEST1, NDUFA8, RPL8, TMEM134, RPL39, ORM1, BTN2A1, SPAG9, LOC400499, SRPK1, EIF3F, KCNJ15, GLRX5, RPS5, TNFSF14, LSM4

Column: Table2.xlsx-hub_genes_in_pink_modules-dimnames_data_frame_datExpr_2_hub
Caption: Click here for additional data file
Genes (44): NBN, STEAP4, CTSS, CXCL11, GTF2B, IFIH1, ANKRD22, FBXO6, IRF1, AIM2, CXCL9, BATF2, HCAR1, IFIT2, PSMB8, VAMP5, CLEC4D, BATF, CASP5, LIMK2, GIMAP5, TRIM21, IFNG, GIMAP4, RIGI, GBP1, NLRC5, TIFA, APOL6, PARP14, PARP9, HAPLN3, BAZ1A, CASP4, GBP4, LONRF1, TAP1, TAP2, IFIT3, GBP5, ATG3, STAT1, GNG10, STX11
